Paper: PMC7963339
Gene lists read by software from the paper's tables and supplementary files (Rummagene). Names were converted to human gene symbols, whatever the organism studied; row order is not kept.

Column: ACEL-20-e13320-s005.xlsx-TableS5_Human_Prediction_Genes-GeneID
Caption: Table S5  Click here for additional data file
Genes (119): PCDHB16 SPACA6 RANBP17 DENND2C GPX3 PCDH9 HOXC10 GAL CDPF1 PSMA6 SGO1 OLFM1 PLEKHH2 MSC HR VWA5A NR4A3 TLR4 CLEC2B LOC728392 IL20RB ITGA10 PSMA2 CAVIN2 RNFT1 ZIC1 SYNGR2 C14orf93 PRLR ZNF662 SDHAF4 CDKL1 IGFBP2 SDHAF1 MFSD6 F2R FBN2 DLX1 XRCC2 TNFRSF14 YBEY MALL BEX4 VWA1 NGEF ADRA2C COL23A1 ALDH1A1 CAPS VAT1L SEC11C SMCO4 DIPK2A TNXB ACSS3 CYP27C1 MACROD1 AQP1 HSPB3 NETO2 TMEM132B SPEF2 ZSCAN12 SLC2A8 CCNE2 PYCARD MECOM CYGB MARCHF3 CASP10 RABGEF1 PCDHB2 SELENOP BHLHE41 KRT18 PCDH10 CCN5 TFAP2A CHST15 SORBS1 SPSB2 DEPDC1B ATP8B3 MRPL12 GLB1L ITGB2 FOXO1 PKIA PCLAF BTG2 ADA2 APOBEC3B ME3 DHODH PRELID3A FOXF1 ATL1 EEF1AKMT2 CADPS FGF13 RAPGEF6 FAM241A TNIK CFD LIN7B GPRIN1 CCDC126 MUC1 AGTR1 RIPK3 CORO2B SLC25A19 BMF CDK20 ERG TPGS1 PARP16 HEXD RCAN2

Column: ACEL-20-e13320-s005.xlsx-TableS5_Human_Prediction_Genes-Gene_Symbol
Caption: Table S5  Click here for additional data file
Genes (120): MACROD1 HEXD FAM241A ALDH1A1 TLR4 ATL1 SMCO4 CASP10 SLC25A19 DIPK2A SDHAF4 PRELID3A SELENOP KRT18 PRLR MFSD6 C14orf93 YBEY PCDHB2 IL20RB SGO1 SDHAF1 SPEF2 ERG FBN2 OLFM1 RABGEF1 MUC1 RNFT1 XRCC2 FOXO1 AGTR1 BTG2 CDK20 CCN5 SPSB2 PKIA ITGB2 TFAP2A PCLAF NGEF CFD RFLNA CLEC2B PYCARD SORBS1 IGFBP2 HOXC10 COL23A1 GAL VWA1 SPACA6 VAT1L TPGS1 FOXF1 MRPL12 FGF13 MALL CDKL1 CAVIN2 ZSCAN12 EEF1AKMT2 MARCHF3 AQP1 ITGA10 RANBP17 F8A1 F2R PARP16 GPRIN1 CYGB PCDH9 PCDH10 PCDHB16 TMEM132B TNIK LIN7B ME3 PLEKHH2 SYNGR2 ADA2 HR RAPGEF6 MECOM CCDC126 CDPF1 PSMA6 SLC2A8 SEC11C ZIC1 GLB1L DHODH DEPDC1B CHST15 ADRA2C TNFRSF14 HSPB3 NR4A3 NETO2 ATP8B3 ZNF662 GPX3 CYP27C1 DENND2C ACSS3 CCNE2 RCAN2 VWA5A BEX4 CADPS BHLHE41 CORO2B BMF TNXB MSC CAPS DLX1 RIPK3 PSMA2 APOBEC3B
